Source: Rummagene, which extracts columns of genes from supplementary tables. Genes are given as human symbols even where the study used another organism, and not in the table's order.

Genes (139): AAAS AAGAB ABCF2 ADCY6 AKAP11 AMBRA1 ANAPC1 APEH AREG ARHGAP1 ASB16 ATF7 ATP11B AXIN1 BET1L BMP7 BSN CAPZA1 CCDC170 CDK15 CDKAL1 CENPW CEP112 CIMIP6 COL11A1 COLEC10 CPED1 CTNNB1 CYLD CYP19A1 DDN DDR2 DGKH DHH DNM3 DSPP EPDR1 ERCC1 ESR1 EYA1 FAM20C FAM3C FUBP3 GAL GALNT3 GNAZ GPATCH1 GRB10 HARBI1 HOXC4 HOXC5 HOXC6 HROB IBSP IDUA IFT172 INSIG2 JAG1 KANSL1 KAT5 KCNMA1 KIF2B KLF4 KLF6 KLHL42 LACTB2 LEKR1 LGR4 LRP4 LRP5 LUC7L MACF1 MARK3 MBL2 MEF2C MEF2D MEPE MIMS1 MLXIP MPP7 NAB1 NEMP2 NFATC1 NME8 NSF NTAN1 PDXDC1 PIGN PKDCC PKIA PPP1CB PPP6R3 PTPRD PTPRN2 RAB36 RELA RELCH RERE RHEBL1 RHPN2 RIC8B RPS6KA5 RSPH14 SALL1 SEM1 SEMA3D SFRP4 SLC1A3 SLC25A16 SLX4IP SMAD3 SMARCD3 SMG6 SOST SOX6 SP7 SPP1 SPTBN1 STARD3NL SUPT3H SUSD4 SUSD5 TESK2 TMEM135 TMEM175 TMEM263 TNFRSF11A TNFRSF11B TNFSF11 ULK4 USF3 WLS WNT16 WNT2B WNT4 XKR9 ZBTB40 ZFP42 ZNF652
Column: pone.0144531.s013.docx-0-S5_Table_Gene_titles_and_gene_ontology_function_terms_of_genes_associated_with_LS_an_FN_BMD_loci_at_FDR_0_01
Caption: nominally significant (p<0.05) Pearson correlations. Gene titles and ontology function terms are presented in **S5 Table**  Gene titles and gene ontology function terms of genes associated with LS an FN BMD loci at FDR <0.01(DOCX)  Click here for additional data file

Genes (41): AAGAB APEH AREG ATP11B BET1L BMP7 BSN CAPZA1 CEP112 CIMIP6 COLEC10 CPED1 DDN DSPP ERCC1 FANCL IFT172 KANSL1 KAT5 KIF2B KLF6 LGR4 MACF1 MLXIP NFATC1 PIGN RELA RERE SEM1 SLC1A3 SLC25A16 SLX4IP SMAD3 SUSD4 SUSD5 TMEM135 TMEM175 ULK4 WNT2B ZFP42 ZNF652
Column: pone.0144531.s011.docx-0-S3_Table_Identified_loci_containing_novel_SNPs_or_genes_associated_with_lumbar_spine_BMD_3
Caption: studies, e.g.[25,39,40]. The blocks were numbered as loci # in Table 1 and S2, **S3**  Identified loci containing novel SNPs or genes associated with lumbar spine BMD(DOCX)  Click here for additional data file

Paper: PMC4687843
